Gene lists read by software from the paper's tables and supplementary files (Rummagene). Names were converted to human gene symbols, whatever the organism studied; row order is not kept.

Genes (226): AHR, AR, ARID3A, ARNT, ASCL1, ATF1, ATF3, ATF4, ATF7, BACH1, BACH2, BATF, BCL6, BHLHE22, BHLHE40, BMAL1, CBFB, CDX2, CEBPA, CEBPB, CEBPD, CEBPG, CLOCK, CREB1, CREB3, CREB3L1, CREM, CTCF, CTCFL, CUX1, DUX4, E2F1, E2F4, E2F6, E2F7, EBF1, EGR1, EHF, ELF1, ELF3, ELF5, ELK1, ELK4, EOMES, ERG, ESR1, ESR2, ESRRA, ETS1, ETV1, ETV4, ETV6, EWSR1, FLI1, FOS, FOSL1, FOSL2, FOXA1, FOXA2, FOXJ2, FOXK1, FOXK2, FOXO1, FOXP1, FOXP2, GABPA, GATA1, GATA2, GATA3, GATA4, GATA6, GFI1B, GRHL2, HES1, HIF1A, HINFP, HMBOX1, HNF1B, HNF4A, HNF4G, HOXA9, HOXB13, HOXC11, HSF1, IRF1, IRF2, IRF3, IRF4, IRF9, JUN, JUNB, JUND, KLF1, KLF13, KLF4, KLF5, KLF9, LEF1, LHX2, MAF, MAFB, MAFF, MAFG, MAFK, MAX, MEF2A, MEF2B, MEF2C, MEIS1, MEIS2, MITF, MNT, MXI1, MYB, MYBL2, MYC, MYCN, MYOD1, NEUROD1, NFATC1, NFE2, NFE2L1, NFE2L2, NFIC, NFKB1, NFKB2, NFYA, NFYB, NR1H2, NR1H3, NR2C2, NR2F1, NR2F2, NR2F6, NR3C1, NR4A1, NR5A2, NRF1, ONECUT1, OTX2, PAX5, PAX6, PBX2, PBX3, PDX1, PKNOX1, POU2F1, POU2F2, POU4F2, POU5F1, PPARG, PRDM1, PROX1, RARA, RBPJ, RELA, RELB, REST, RFX1, RFX2, RFX5, RUNX1, RUNX2, RUNX3, RXRA, SIX2, SMAD2, SMAD3, SMAD4, SNAI2, SOX10, SOX11, SOX13, SOX2, SOX6, SOX9, SP1, SP2, SP4, SPI1, SPIB, SREBF1, SREBF2, SRF, STAT1, STAT2, STAT3, STAT5A, STAT5B, TAL1, TBP, TBX21, TBXT, TCF12, TCF3, TCF4, TCF7, TCF7L2, TEAD1, TEAD2, TEAD4, TFAP2A, TFAP2C, TFAP4, TFDP1, TGIF2, THAP1, TP53, TP63, TWIST1, USF1, USF2, VDR, XBP1, YAP1, YY1, ZBED1, ZBTB33, ZBTB7A, ZEB1, ZFX, ZNF143, ZNF24, ZNF263, ZNF384, ZNF740
Column: sdata2018141-s2.xlsx-mapping_to_JASPAR-Antibody
Caption: Supplementary Table 1

Genes (228): AHR, AR, ARID3A, ARNT, ASCL1, ATF1, ATF3, ATF4, ATF7, BACH1, BACH2, BATF, BCL6, BHLHE22, BHLHE40, BMAL1, CBFB, CDX2, CEBPA, CEBPB, CEBPD, CEBPG, CLOCK, CREB1, CREB3, CREB3L1, CREM, CTCF, CTCFL, CUX1, DUX4, E2F1, E2F4, E2F6, E2F7, EBF1, EGR1, EHF, ELF1, ELF3, ELF5, ELK1, ELK4, EOMES, ERG, ESR1, ESR2, ESRRA, ETS1, ETV1, ETV4, ETV6, EWSR1, FLI1, FOS, FOSL1, FOSL2, FOXA1, FOXA2, FOXJ2, FOXK1, FOXK2, FOXO1, FOXP1, FOXP2, GABPA, GATA1, GATA2, GATA3, GATA4, GATA6, GFI1B, GRHL2, HES1, HIF1A, HINFP, HMBOX1, HNF1B, HNF4A, HNF4G, HOXA9, HOXB13, HOXC11, HSF1, IRF1, IRF2, IRF3, IRF4, IRF9, JUN, JUNB, JUND, KLF1, KLF13, KLF4, KLF5, KLF9, LEF1, LHX2, MAF, MAFB, MAFF, MAFG, MAFK, MAX, MEF2A, MEF2B, MEF2C, MEIS1, MEIS2, MITF, MNT, MXI1, MYB, MYBL2, MYC, MYCN, MYOD1, NEUROD1, NFATC1, NFE2, NFE2L1, NFE2L2, NFIC, NFKB1, NFKB2, NFYA, NFYB, NKX3-1, NR1H2, NR1H3, NR2C2, NR2F1, NR2F2, NR2F6, NR3C1, NR4A1, NR5A2, NRF1, ONECUT1, OTX2, PAX5, PAX6, PBX2, PBX3, PDX1, PKNOX1, POU2F1, POU2F2, POU4F2, POU5F1, PPARG, PRDM1, PROX1, RARA, RBPJ, RELA, RELB, REST, RFX1, RFX2, RFX5, RUNX1, RUNX2, RUNX3, RXRA, SIX2, SMAD2, SMAD3, SMAD4, SNAI2, SOX10, SOX11, SOX13, SOX2, SOX6, SOX9, SP1, SP2, SP4, SPI1, SPIB, SREBF1, SREBF2, SRF, STAT1, STAT2, STAT3, STAT5A, STAT5B, TAL1, TBP, TBX21, TBXT, TCF12, TCF3, TCF4, TCF7, TCF7L2, TEAD1, TEAD2, TEAD4, TFAP2A, TFAP2C, TFAP4, TFDP1, TGIF2, THAP1, TP53, TP63, TP73, TWIST1, USF1, USF2, VDR, XBP1, YAP1, YY1, ZBED1, ZBTB33, ZBTB7A, ZEB1, ZFX, ZNF143, ZNF24, ZNF263, ZNF384, ZNF740
Column: sdata2018141-s2.xlsx-mapping_to_JASPAR-TF_name
Caption: Supplementary Table 1

Genes (213): AR, ARID3A, ARNT, ASCL1, ATF1, ATF3, ATF4, ATF7, BACH2, BCL6, BHLHE22, BHLHE40, BMAL1, CDX2, CEBPA, CEBPB, CEBPD, CEBPG, CLOCK, CREB1, CREB3, CREB3L1, CREM, CTCF, CTCFL, CUX1, DUX4, E2F1, E2F4, E2F6, E2F7, EBF1, EGR1, EHF, ELF1, ELF3, ELF5, ELK1, ELK4, EOMES, ERG, ESR1, ESR2, ESRRA, ETS1, ETV1, ETV4, ETV6, FLI1, FOS, FOSL1, FOSL2, FOXA1, FOXA2, FOXJ2, FOXK1, FOXK2, FOXO1, FOXP1, FOXP2, GABPA, GATA1, GATA2, GATA3, GATA4, GATA6, GFI1B, GRHL2, HES1, HIF1A, HINFP, HMBOX1, HNF1B, HNF4A, HNF4G, HOXA9, HOXB13, HOXC11, HSF1, IRF1, IRF2, IRF3, IRF4, IRF9, JUN, JUNB, JUND, KLF1, KLF13, KLF4, KLF5, KLF9, LEF1, LHX2, MAFB, MAFF, MAFG, MAFK, MAX, MEF2A, MEF2B, MEF2C, MEIS1, MEIS2, MITF, MNT, MXI1, MYB, MYBL2, MYC, MYCN, MYOD1, NEUROD1, NFATC1, NFE2, NFE2L2, NFIC, NFKB1, NFKB2, NFYA, NFYB, NKX3-1, NR2C2, NR2F1, NR2F2, NR2F6, NR3C1, NR4A1, NR5A2, NRF1, ONECUT1, OTX2, PAX5, PAX6, PBX2, PBX3, PDX1, PKNOX1, POU2F1, POU2F2, POU4F2, POU5F1, PPARG, PRDM1, PROX1, RBPJ, RELA, RELB, REST, RFX1, RFX2, RFX5, RUNX1, RUNX2, RUNX3, RXRA, SIX2, SMAD3, SMAD4, SNAI2, SOX10, SOX11, SOX13, SOX2, SOX6, SOX9, SP1, SP2, SP4, SPI1, SPIB, SREBF1, SREBF2, SRF, STAT1, STAT3, TBP, TBX21, TBXT, TCF12, TCF3, TCF4, TCF7, TCF7L2, TEAD1, TEAD2, TEAD4, TFAP2A, TFAP2C, TFAP4, TFDP1, TGIF2, THAP1, TP53, TP63, TP73, TWIST1, USF1, USF2, VDR, XBP1, YAP1, YY1, ZBED1, ZBTB33, ZBTB7A, ZEB1, ZFX, ZNF143, ZNF24, ZNF263, ZNF384, ZNF740
Column: sdata2018141-s2.xlsx-mapping_to_JASPAR-JASPAR_name
Caption: Supplementary Table 1

Paper: PMC6057437
